Paper: PMC3365017
Source: Rummagene, which extracts columns of genes from supplementary tables. Genes are given as human symbols even where the study used another organism, and not in the table's order.

Column: pone.0037108.s009.xls-Sheet1-Unnamed_11
Caption: Table S5. 15 fractions were separated into two pools, A and B, as per **Table S6**  Pooling of fractions for gradient encoding. (XLS)  Click here for additional data file
Genes (5): F10, ATP5PF, F11, F2, C4A
